Paper: PMC5729411
Source: Rummagene, which extracts columns of genes from supplementary tables. Genes are given as human symbols even where the study used another organism, and not in the table's order.

Column: 12931_2017_690_MOESM1_ESM.xlsx-Feuil1-Unnamed_2
Genes (89): FGFBP1, GNG11, SPP1, IL1RN, TSPAN13, CAMK2N1, F11R, JAG1, ITGAV, WNT5B, DSP, AKT1, TWIST1, TFPI2, CALD1, AHNAK, MMP2, MMP9, COL3A1, TGFB2, COL1A2, TCF3, TMEM132A, STAT3, ZEB2, MMP3, KRT14, TCF4, WNT5A, EGFR, SMAD2, NOTCH1, SNAI1, SOX10, KRT7, VIM, MST1R, ACTB, TIMP1, GSC, BMP7, CTNNB1, ZEB1, STEAP1, SNAI3, FZD7, VCAN, PDGFRB, CDH1, TGFB3, WNT11, MAP1B, BMP1, SPARC, SNAI2, DESI1, SERPINE1, TMEFF1, GSK3B, OCLN, B2M, HPRT1, ILK, DSC2, CDH2, ERBB3, PTK2, ESR1, RAC1, GEMIN2, COL5A2, ITGB1, RPLP0, PTP4A1, VPS13A, TGFB1, BMP2, PLEK2, FN1, NODAL, ITGA5, FOXC2, IGFBP4, NUDT13, RGS2, MSN, GAPDH, CAV2, KRT19
